Paper: PMC12591491
Source: Rummagene, which extracts columns of genes from supplementary tables. Genes are given as human symbols even where the study used another organism, and not in the table's order.

Column: pone.0335455.s001.docx-0-Gene
Genes (84): ABCC6, ACER1, ADH7, ALDH1A1, ALPL, ANXA10, APOC2, ASPNAT, ATP2B2, C3, CCL20, CDA, CFAP251, CHRNB4, CLCA2, CLEC4E, CMPK1, CRACD, CSF3R, CST4, CWH43, CXCL13, CXCR2, EDN3, EMP1, F10, FADS1, FAM25A, FPR2, GGH, GPRC5A, GSTA3, GSTA4, GSTA5, HMGCS2, IDO1, KCNJ5, KLK9, KRT16, KRT20, KRT23, KRT80, LCN2, LGALS4, LILRB3, MAB21L4, MPP2, MT1A, NCAM2, NEB, NQO2, NR4A1, NXPH1, OVOL1, PCDH10, PDLIM2, PLA2G2A, PLA2G2D, PLEKHS1, PLTP, PRG4, PRR15, PSD2, RHPN2, RPL30, S100A9, SBSPON, SCEL, SCGB1D2, SCGB1D4, SCGB2A2, SERPINB2, SFRP4, SPAG16, SPDEF, SSTR2, SULT1B1, TF, TM4SF20, TMEM200C, TRPA1, UPK3BL1, WFDC13, XKRX

Column: pone.0335455.s003.docx-0-gene
Genes (80): ABCC6, ACER1, ADH7, ALDH1A1, ALPL, ANXA10, APOC2, ASPNAT, ATP2B2, C3, CCL20, CDA, CFAP251, CHRNB4, CLCA2, CLEC4E, CMPK1, CRACD, CSF3R, CST4, CWH43, CXCL13, CXCR2, EDN3, EMP1, F10, FADS1, FAM25A, FPR2, GGH, GPRC5A, GSTA3, GSTA4, GSTA5, HMGCS2, IDO1, KCNJ5, KLK9, KRT16, KRT20, KRT23, KRT80, LCN2, LGALS4, LILRB3, MAB21L4, MPP2, MT1A, NCAM2, NEB, NQO2, NR4A1, NXPH1, OVOL1, PCDH10, PDLIM2, PLA2G2A, PLA2G2D, PLEKHS1, PLTP, PRG4, PRR15, PSD2, RPL30, S100A9, SBSPON, SCEL, SCGB1D2, SCGB1D4, SCGB2A2, SERPINB2, SFRP4, SPAG16, SPDEF, SSTR2, SULT1B1, TF, TRPA1, WFDC13, XKRX

Column: pone.0335455.s004.docx-0-seed
Genes (6): C3, CLEC4E, CSF3R, CXCR2, FPR2, IDO1

Column: pone.0335455.s004.docx-0-TF
Genes (40): BRCA1, ELK1, ESR1, FOS, FOXA1, FOXC1, FOXF2, FOXL1, GATA2, GATA3, HINFP, HNF4A, HOXA5, IRF2, JUN, JUND, MAX, MEF2A, NFIC, NFKB1, NFYA, NKX3-1, NKX3-2, NR3C1, PAX2, PPARG, PRDM1, PRRX2, RELA, RUNX2, SOX5, SREBF1, SREBF2, SRF, STAT1, STAT3, TP53, TP63, USF1, USF2

Column: pone.0335455.s006.docx-0-gene
Genes (5): C3, CSF3R, CXCR2, FPR2, IDO1
